Source: Rummagene, which extracts columns of genes from supplementary tables. Genes are given as human symbols even where the study used another organism, and not in the table's order.

Genes (6): AR CREB1 JUN SP3 STAT1 TP53
Column: 12915_2024_Article_2104.nxml-Table_1-Transcription_factor

Genes (5): IL6ST IRS2 ITGB8 LOX PTX3
Column: 12915_2024_Article_2104.nxml-Table_1-Target_gene

Genes (31): AKAP12 ATP1A2 AXL CLU COL11A1 CREB5 DBI DDAH1 DOK5 FOS GLI3 GPX3 HES1 ID4 LIPG LTBP1 NES PAX6 PHGDH PON2 PSAT1 PTN SALL3 SFRP1 SLC1A3 SLC35F1 SOX2 SOX9 SPARC TFAP2C VIM
Column: 12915_2024_2104_MOESM1_ESM.xlsx-Table_S1-Marker_genes_used_for_annotation_of_cell_types

Genes (10): ALDOC CSPG4 CSPG5 FYN NKX6-2 OLIG1 OLIG2 PCDH15 PDGFRA TNR
Column: 12915_2024_2104_MOESM1_ESM.xlsx-Table_S1-Unnamed_1

Genes (9): CD68 CD74 CX3CR1 HLA-DRA ITGAM PTPRC SPP1 TREM2 TYROBP
Column: 12915_2024_2104_MOESM1_ESM.xlsx-Table_S1-Unnamed_2

Genes (8): CD34 CDH5 CLDN5 ENG FLT1 KDR PECAM1 SLC2A1
Column: 12915_2024_2104_MOESM1_ESM.xlsx-Table_S1-Unnamed_3

Genes (10): CLDN14 KLK6 MAG MBP MOG NFE2L3 NIPAL4 OLIG1 OLIG2 PLP1
Column: 12915_2024_2104_MOESM1_ESM.xlsx-Table_S1-Unnamed_4

Genes (161): AHR AR ARNT ATF2 BACH1 BCL6 CDX2 CEBPA CEBPB CLOCK CREB1 CTCF CTNNB1 CUX1 E2F1 E2F3 E2F4 EBF1 EGR1 EGR2 ELF1 ELF2 ELF4 ELK1 EPAS1 ESR1 ESRRG ETS1 ETS2 ETV6 FOS FOSB FOSL2 FOXA1 FOXA2 FOXC1 FOXD1 FOXD3 FOXM1 FOXO1 FOXO3 FOXP2 FOXQ1 GABPA GABPB1 GATA1 GATA3 GATA6 GBX2 GFI1 GLI2 GRHL2 HIF1A HMGA1 HNF1B HNF4A HNRNPK HOXC13 HOXC8 HSF1 IER5 IKZF1 IRF1 IRF2 IRF8 ISL1 JUN JUNB JUND KLF17 KLF4 KLF6 LEF1 LHX2 MAF MAZ MECP2 MEIS2 MITF MTF1 MYB MYC MZF1 NFAT5 NFATC1 NFE2L2 NFIC NFKB1 NFYA NFYB NONO NR2C2 NR3C1 NR4A2 NR5A1 NR5A2 NRF1 PARP1 PAX2 PAX6 PAX8 PGR POU2F1 POU2F2 POU4F1 PPARG PROX1 RARG REL RELA REST RFX1 RREB1 RUNX1 RUNX2 RXRA SFPQ SMAD3 SNAI1 SON SOX10 SOX11 SOX2 SOX4 SP1 SP2 SP3 SPI1 SREBF1 SREBF2 SRF STAT1 STAT2 STAT3 STAT5A STAT5B STAT6 TBPL1 TCF7L2 TF TFAP2A TFAP2B TGIF1 THAP1 THRA THRB TP53 TRPS1 TSC22D1 USF1 USF2 VDR WT1 XBP1 YY1 ZBTB16 ZBTB7A ZEB1 ZFHX3 ZNF148 ZNF304
Column: 12915_2024_2104_MOESM1_ESM.xlsx-Table_S3-Unnamed_1

Genes (462): ABCC4 ACLY ACO1 ACTB ACVR2A ACVRL1 ADAM10 ADAM23 ADAMTS1 ADAMTS5 ADAMTS9 ADCYAP1 ADCYAP1R1 ADGRE5 ADORA2A ADRA1B ADRB2 ADSL AFAP1L1 AGTR1 ALDH1A2 ALMS1 AMD1 ANO1 ANPEP ANXA1 APBA1 APLN AQP2 ARB2A ARF4 ASNS ASS1 ATP1A2 ATP5F1B ATP6AP2 ATXN2 ATXN3 AXIN2 AZGP1 B3GALT5 BCAS2 BCAS3 BCAT1 BDNF BEST1 BIRC2 BLMH BMP6 BSG BUB1 C1GALT1 C1QBP CACNA1C CACNA2D1 CAD CADM1 CADM3 CALCR CAMKMT CARTPT CASP2 CBLB CBX5 CCDC88A CCL7 CCNG2 CD151 CD200 CD248 CD274 CD46 CD47 CD55 CD63 CD82 CD86 CDC20 CDC25B CDCA8 CDH11 CDK2 CDK5R1 CEACAM6 CELSR3 CEND1 CHCHD2 CHEK1 CHEK2 CHKA CHRDL1 CHRNB2 CKAP2 CLDN2 CLDN5 CNTFR COCH COL11A2 COL12A1 COL4A1 COL4A2 COL5A1 COL5A3 COLQ COP1 COX7A2L CSRP1 CTLA4 CTSL CTSV CX3CL1 CYB5A CYGB CYP1A2 CYP7B1 DAB2 DBF4 DCC DDIT4 DDX18 DDX39B DKC1 DLC1 DNAJB4 DNASE1 DNASE2 DPP3 DRD1 DRG2 DROSHA DSC2 DUOX2 DUSP2 DUSP4 DUSP5 DYRK1A EBAG9 ECT2 EFNA4 EFNA5 EFNB2 EGLN3 EIF2AK1 EIF2S1 EIF3I EIF4G1 ELAVL1 ELL EMB ENPP2 EPHB2 EPHB4 ERBB3 ERCC1 ERCC2 ERRFI1 EZR F13A1 F2R FANCC FEM1B FGF10 FGFR2 FGL2 FILIP1L FKBP5 FLT3 FLT4 FLVCR1 FST FTO FXN FYN GABBR1 GDF5 GHSR GK GLO1 GLTP GNA11 GNAQ GPX2 GPX8 GRAP2 GREB1 HELB HELLS HFE HIF1AN HIGD1A HLA-DPB1 HP HRK HSD17B1 HSP90B1 HSPA2 HSPH1 IDH1 IER2 IER3IP1 IFNGR1 IGF2R IL12RB2 IL1R1 IL6R IL6ST IMPDH2 INHBA INPPL1 IRF2BPL IRS1 IRS2 ITGA1 ITGB1 ITGB6 ITGB8 ITPR1 KCNA3 KCND3 KCNH1 KCNJ3 KCNQ2 KCNQ3 KCNQ5 KCTD10 KIF14 KIF23 KIF3A KIRREL2 KLK2 KRT1 LAMC1 LAPTM4B LCAT LCP1 LGALS1 LIF LIMD1 LIPE LMNB2 LMTK1 LOX LOXL4 LPAR1 LPIN1 LTB4R LTBP3 LYN MAMLD1 MAP3K12 MAPK8IP1 MBP MCAM MCM7 MDC1 MGAT2 MGST1 MIP MKI67 MLANA MMP15 MSRB1 MUSK MYH10 MYH9 MYO5A NDRG1 NEDD4 NEFM NEK2 NF1 NHERF1 NID1 NINJ1 NOG NOL7 NPPC NUSAP1 OAS2 OGA OPTN OTC OXCT1 PADI2 PAK1 PAK5 PAPSS2 PARG PDCD10 PDK4 PDPK1 PDPN PEBP1 PFKM PFKP PGF PGRMC2 PHGDH PIK3R1 PIM3 PKD2 PKM PLA2G6 PLA2R1 PLCG1 PLK1 PLOD2 PLPP1 PMEPA1 PNRC1 PRDX1 PRDX6 PREPL PRF1 PRKCA PRKCE PRKG1 PRLR PROS1 PRSS8 PSENEN PTCHD4 PTGER4 PTGES PTGIR PTH1R PTMA PTP4A1 PTPRO PTPRZ1 PTX3 PYGO2 RAB27A RACGAP1 RAPGEF6 RAVER2 REG4 RETREG3 RFC3 RGS4 RHOA RLN2 RND3 RNF128 ROBO1 ROBO2 ROCK1 RPL10 RPL12 RPL18 RPL32 RPL36 RPS15A RPS24 RPS4X RPS6KA6 RPSA RRM1 S100A10 S100A2 SAR1A SCGB2A1 SCN3B SCNN1A SDC1 SEMA3A SERPINI1 SESN1 SESN2 SET SF1 SH3BP2 SH3GL2 SHC1 SLC11A1 SLC12A4 SLC12A5 SLC16A1 SLC16A3 SLC19A2 SLC20A1 SLC22A7 SLC25A12 SLC25A3 SLC29A1 SLC2A1 SLC30A1 SLC31A1 SLC35C1 SLC39A1 SLC39A8 SLC46A1 SLC4A2 SLC5A3 SLC5A5 SLC6A3 SLC7A1 SLC7A11 SLC7A5 SLC8A1 SMPD3 SMURF1 SMYD2 SNCA SOAT1 SOD1 SORD SORL1 SPOP SPRY4 SRC SRD5A1 SRPX2 ST3GAL1 ST3GAL3 ST3GAL5 STARD7 STK39 STMN2 SURF2 TEK TGFBI TGFBR1 THOC1 TIMP2 TJP1 TLL1 TMEFF2 TNFAIP1 TNFRSF11B TNFRSF1A TNFRSF1B TNFRSF8 TNFSF14 TOMM20 TOMM34 TP53INP1 TPI1 TPT1 TRA2B TRMT2A TSG101 TTK UBE2I UCN2 UCP2 UGDH USH2A USP22 VAMP2 VASH2 VASP VCL VPS29 VPS53 WASF3 WEE1 WIF1 WNT4 WNT9A WSB1 YWHAG
Column: 12915_2024_2104_MOESM1_ESM.xlsx-Table_S3-Unnamed_2

Genes (10): CPSF6 CSTF1 CSTF3 NCBP2 NUDT21 PAPOLA PCF11 RPRD2 TENT2 WDR33
Column: 12915_2024_2104_MOESM2_ESM.xlsx-Table_S6-Unnamed_1

Paper: PMC11752630
